Paper: PMC3412204
Source: Rummagene, which extracts columns of genes from supplementary tables. Genes are given as human symbols even where the study used another organism, and not in the table's order.

Column: CMC-19-2504.nxml--Biological_System
Caption: **3**  Proposed Genes for Inclusion in a Typical Microarray Monitoring “Redox State” in a Human Biological SamplesROS Generating SystemsNADPH oxidaseNOX1NOX4NOX5CYBANCF1NCF2NCF4RAC1RAC2RHOGDUOX1DUOX2PREX1Mitochondrial Complex IMitochondrial Complex IIIXanthine OxidaseNitric Oxide SynthaseNOS2NOS3LipoxygenaseHemeOxygenaseHO2Cyclo-oxygenasePTGS2 (COX2)Other genes involved in ROS productionEPHX2MPV17SFTPDRedox-sensitive genesTranscription factors and their regulatorsKeap1PPARGC1AFoxO family (1-4)Other ROS responsive genesCCL5HIF1ANLPR3GLRX2MSRAOXR1OXSR1SCARA (> 10 genes)SEPP1ATMEnzymatic Antioxidant SystemsSuperoxide Dismutases (SOD)SOD2SOD3CCSGlutathione Peroxidases (GPx)GPX2GPX3GPX4Peroxiredoxins (TPx)PRDX2PRDX3PRDX4PRDX5PRDX6Thioredoxin systemTXN2TXNRD1TXNRD2Other peroxidasesCYGBMGST3Other antioxidantsGSRGSSMT3SRXN1
Genes (47): ATM, CCL5, CCS, CYBA, CYGB, DUOX1, DUOX2, EPHX2, GLRX2, GPX2, GPX3, GPX4, GSR, GSS, HIF1A, MGST3, MPV17, MSRA, MT3, NCF1, NCF2, NCF4, NOS2, NOS3, NOX1, NOX4, NOX5, OXR1, OXSR1, PPARGC1A, PRDX2, PRDX3, PRDX4, PRDX5, PRDX6, PREX1, RAC1, RAC2, RHOG, SELENOP, SFTPD, SOD2, SOD3, SRXN1, TXN2, TXNRD1, TXNRD2
